Paper: PMC9358906
Source: Rummagene, which extracts columns of genes from supplementary tables. Genes are given as human symbols even where the study used another organism, and not in the table's order.

Column: 13075_2022_Article_2880.nxml--Gene_symbol
Caption: PCR Master Mix kit (Toyobo, Osaka, Japan). The primer sequences are listed in Table **1**  Primer sequences for PCRβ-actinGAPDHVGLL3STAT1TNFSF13BMX1IRF7OAS1TLR3CCL5IFN-α1IFN-β1
Genes (9): CCL5, TNFSF13B, IRF7, STAT1, OAS1, GAPDH, VGLL3, MX1, TLR3
